Paper: PMC7169781
Source: Rummagene, which extracts columns of genes from supplementary tables. Genes are given as human symbols even where the study used another organism, and not in the table's order.

Column: TRA-18-362.nxml--Protein
Genes (25): TNPO2, NUP93, NUP54, NUP160, NUP58, NXF1, NUTF2, NUP42, IPO8, NUP35, RANBP2, RANBP3, NXT2, TNPO3, NUP214, IPO4, TNPO1, RCC1, NUP88, NUP107, RAN, NUP43, IPO7, NXT1, NXF2

Column: TRA-18-362-s005.xlsx-IRF3_Translocation-Gene_Name; TRA-18-362-s005.xlsx-p65_Translocation-Gene_Name; TRA-18-362-s002.xlsx-A549_pIFN-B-Gene_Name; TRA-18-362-s002.xlsx-A549_Cellular_Fitness-Gene_Name
Genes (58): TNPO3, NUP107, TNPO1, XPO1, IPO7, RCC1, NUP88, NUP37, NUP214, RCC2, RANBP2, SNUPN, NUP155, NUP205, RANBP6, KPNA2, IPO5, NUP98, IPO8, NXF1, NXF2, GLE1, RGPD4, NUP50, POM121, KPNB1, NUP35, NUTF2, RAN, IPO11, NUP54, NUP42, KPNA6, TNPO2, NUP93, NXT1, RANGAP1, KPNA1, NUP62, KPNA3, CSE1L, KPNA5, NUP160, DDX19B, KPNA4, RANBP3, IPO4, TPR, NUP58, NXT2, AGFG1, AGFG2, XPO4, DDX19A, NUP153, NUP210, NUP43, NXF3

Column: TRA-18-362-s003.xlsx-Table_S1-Protein; TRA-18-362-s003.xlsx-Figure_S1-Protein; TRA-18-362-s004.xlsx-Table_S2-Unnamed_2
Genes (132): EXOC7, LAMTOR5, FKBP5, DHCR7, DNAAF5, VIM, RPL14, EIF4B, TRIP13, PRKDC, TTI2, UBC, USP19, DOCK7, TUBB, BIN1, SPIN1, ATXN10, TAB1, RBM10, PSMC1, CAD, SMC4, CAPZA1, UBE2O, HNRNPM, RTCB, VAPB, H1-3, QKI, MTCH2, IPO7, BZW2, PKM, RPS8, RPL3, PPM1G, CSNK2A1, OTUD4, MAGED1, EEF2, RPS7, ERMP1, ATP2A2, XPOT, WDR77, PGRMC2, HSD17B12, MAGED2, IPO5, HRNR, FASTKD4, FASN, LBR, FANCD2, MAP4, EGLN1, UGT8, VDAC3, HTATSF1, ZRANB2, SLC16A1, HSP90AB1, PABPC1, CLASP2, TARDBP, C1QBP, HACD3, GAPDH, PCNA, HSPD1, RPS16, NUCLEOLIN, HUWE1, RPL24, RPL29, FKBP8, RPL10, CKAP4, CKB, RUVBL1, RPL7A, MTHFD1, XPO1, ATP6V1A, VAPA, PSME3IP1, RCN2, RRP12, DDX3X, SAAL1, ALDH18A1, AKAP8L, TMEM109, STXBP3, DDOST, HMOX2, REEP5, RUVBL2, RTRAF, ABCD3, ATP5F1A, RAN, KPNB1, TRAM1, HAX1, SPTLC1, BCLAF1, SLC1A5, SMYD3, CYC1, GCN1, PGRMC1, COPB1, CSE1L, HNRNPU, YBX1, PHGDH, PSME3, ACTB, RBBP7, CANX, GOLGA3, PRPF31, SPTAN1, TNPO1, CACYBP, RPL15, NAP1L4, GNAI3, DICER1, HSP90AA1
